Source: Rummagene, which extracts columns of genes from supplementary tables. Genes are given as human symbols even where the study used another organism, and not in the table's order.

Genes (10): RPS18, RPS19, RPS15, RPS5, RPS13, RPS20, RPS16, RPS17, RPS23, RPS21
Column: jo5c00313_si_001.pdf-0-S3

Paper: PMC12038842
